Source: Rummagene, which extracts columns of genes from supplementary tables. Genes are given as human symbols even where the study used another organism, and not in the table's order.

Genes (13): ESR1, BARHL1, MMP16, FZD2, NCAM2, ADAM10, NRAS, THRA, AASDHPPT, EBAG9, AKTIP, CCND3, CTSB
Column: ijms-26-01187.nxml-Table_1-Target

Paper: PMC11818886
